Paper: PMC4001046
Gene lists read by software from the paper's tables and supplementary files (Rummagene). Names were converted to human gene symbols, whatever the organism studied; row order is not kept.

Column: fnhum-08-00238.pdf-3-Unnamed_1
Genes (8): FBLN2, KCNMB1, LPAR6, MAPK1, MYH11, MYH3, MYH9, MYL5

Column: DataSheet2.XLS-Sheet1-Symbol; DataSheet2.XLS-Sorted-Table_S2_Differentially_expressed_transcripts_p_0_05_in_MDDs_compared_to_controls_The_transcripts_are_ranked_by_fold-change
Caption: there were 169 transcripts differentially expressed between MDD subjects and controls, see Supplementary Table **2**  Click here for additional data file
Genes (140): ABCB9, ACVRL1, ADAP2, AGAP6, ALDH1A3, APEX2, ARAP3, ARMCX2, ARNT2, BATF, BLOC1S5, C17orf67, C6orf52, CAPZB, CDS1, CEP192, CFD, CHST7, CKMT1A, CMTM7, CNN2, COL1A1, COL1A2, COL5A1, CTSG, CXCL8, CYGB, DCUN1D3, DENND5B, DYNC2H1, EFNB2, ENOSF1, ETS1, FAM110D, FAM111A, FBLN2, FECH, FGL2, FZD9, GIMAP1, GIMAP4, GIMAP8, GNB5, GSTM3, HDAC4, HSPB8, ID2, IFI30, IFI44, IGFBP5, IL10RB, INSYN2A, IRF1, ITGB1BP1, KAT6A, KCNJ13, KCNMB1, KLF12, KLHDC10, LBH, LCN12, LEAP2, LOXL3, LPAR6, LRPAP1, LRRC17, LRRC25, LTBP2, LYAR, MAB21L2, MAFB, MAP3K6, MAPK1, MIER1, MIX23, MLLT10, MMUT, MOB3C, MPZL1, MRPL43, MS4A4A, MS4A6A, MYH11, MYH3, MYH9, MYL5, NCOA3, NOL8, NPW, NR2F2, OGFOD3, OSBPL1A, P2RY13, P2RY2, PCMTD1, PDE5A, PEAR1, PLAGL2, PLEKHA1, PLEKHB1, PTRH1, RAI1, RNASEL, RSRP1, SBDS, SBF2, SEC11C, SGSM1, SHE, SIAH1, SIVA1, SKP2, SLCO2A1, SLF2, SMAD7, SP100, SPACA3, SRL, STARD13, TBC1D14, TGFB1I1, TIE1, TLE2, TMEM79, TNFRSF10B, TPM2, TRIM68, TSC22D1, TSPAN3, TSPAN5, USP48, XAF1, ZBTB3, ZNF34, ZNF343, ZNF471, ZNF680, ZNF792, ZNF823, ZNF83
